Paper: PMC2775947 (part 1 of 2)
Source: Rummagene, which extracts columns of genes from supplementary tables. Genes are given as human symbols even where the study used another organism, and not in the table's order.

Column: pone.0007904.s010.xls-Feuil1-Unnamed_1
Caption: the four hMSC population together and lists derived from single population analysis were used, (**table S7**)  Overlap of the lists of differentially expressed genes in the single-batch (MSCs b1–b4) and in the lists derived from the rank-product analysis (MSCs rankproduct) with the lists of various recently published stemness markers.(0.77 MB XLS)  Click here for additional data file
Genes (610): ABHD2, ABHD6, ACAN, ACVR1C, ADCY4, ADGRG2, ADGRG6, ADRA2A, AGPS, AKIRIN2, AKR7A2, ALKBH7, ALPL, AMD1, ANGEL2, ANGPT1, ANKRD11, ANKRD13C, ANOS1, ANXA1, AP1S2, AP4M1, APLP2, APOM, ARHGAP11A, ARHGAP6, ARID1A, ARID4B, ARID5B, ARIH1, ATAD2, ATF3, AURKA, AURKB, AXIN2, B4GALT6, BAG5, BARX1, BCL2, BCLAF1, BDH2, BIRC5, BLVRB, BMAL1, BMP2, BMP4, BMPR1B, BNC1, BSG, BUB1, BUB1B, CA2, CA4, CACHD1, CACNA1G, CACYBP, CADM4, CALD1, CAMK2N1, CAPRIN1, CAV2, CAVIN3, CBS, CCBE1, CCN2, CCNA2, CCNB1, CCND1, CCND2, CCT6B, CDC20, CDC25A, CDC45, CDC50B, CDC6, CDCA5, CDK10, CEBPD, CELF2, CEMIP, CH25H, CHRDL1, COCH, COL12A1, COLEC12, COMP, COPE, COXFA4L2, CPT1A, CRABP2, CRIM1, CRIP1, CRLF1, CRMP1, CRTAC1, CSF2RB, CSNK1E, CTSF, CXADR, CXCL1, CXCL12, CXCL14, CXCL5, CYBA, CYLD, CYTIP, DCLK1, DDIAS, DDX10, DDX39A, DDX3X, DDX41, DHFR, DHRS13, DIAPH3, DLGAP5, DLK1, DLX1, DLX2, DMAC2L, DNER, DTYMK, DUSP4, DUSP6, ECEL1, EEF1A2, EFNA1, EGFR, EGR3, ELK1, ELL2, EMC7, ENO1, ENO2, ENPP2, EPHA3, EPHA4, EPHB1, ERCC1, ERCC6L, ERO1B, ESF1, ETHE1, ETNK1, ETV1, EXO1, FABP5, FADS3, FAH, FAM76B, FAM89A, FBLN1, FBLN5, FBLN7, FBN1, FBN2, FBXL8, FBXO11, FBXO3, FBXO5, FGF2, FGF5, FGFR2, FICD, FIP1L1, FKBP5, FNDC1, FOS, FOXE1, FOXF1, FOXF2, FOXM1, FOXO3, FOXQ1, FRY, FUBP1, FXR1, FZD10, FZD2, FZD5, FZD8, GABBR2, GADD45G, GAL, GALNT16, GAP43, GAPDH, GAS1, GATA6, GATM, GBF1, GDAP1, GHR, GINS1, GINS2, GJB2, GKAP1, GLA, GLDC, GPC4, GPC6, GPM6B, GRK3, GSN, GSTM3, H2AC25, H2AC6, H2AJ, H2BC12L, H2BC21, H2BC5, H2BC9, H3C10, H3C4, H3C6, H4C9, HAPSTR1, HAS3, HBA1, HDAC3, HELLS, HERPUD1, HES1, HEY1, HEY2, HEYL, HHIP, HLA-B, HMGA1, HMGB2, HMMR, HMOX1, HNRNPDL, HOPX, HOXA3, HOXB2, HOXB3, HOXB6, HOXD1, HSP90AA1, HSP90B1, HSPA1A, HSPA2, HSPA4L, HSPA5, HSPA6, HSPBAP1, HTR7, HYOU1, ICAM1, ICAM5, ID1, ID2, IDH3G, IFITM1, IFNAR1, IGDCC4, IGF2, IGF2BP3, IGFBP1, IGFBP2, IGFBP3, IGFBP5, IGSF21, IL11, IMPA2, INA, INHBB, INO80D, ISG20, ITGA11, ITGA4, IVNS1ABP, JMJD1C, JUN, JUP, KCNAB1, KCND3, KCNJ2, KCNMA1, KDELR3, KIAA1217, KIF11, KIF15, KIF20A, KIF20B, KIF2C, KIF4A, KIF5C, KIRREL3, KISS1R, KLHL13, KLHL7, KNTC1, KRR1, KRT18, KY, LAMA3, LAMA4, LAYN, LCORL, LEF1, LGALS8, LGR4, LGR5, LHX2, LIPG, LMCD1, LMNA, LMOD1, LNPEP, LONRF3, LOX, LOXL2, LRFN5, LRIG3, LRP8, LSM4, LYPD1, MAD2L1, MAD2L2, MAF, MAFB, MAGED2, MAN1C1, MAP1LC3B, MAP7, MCM10, MCM2, MCM4, MCM5, MCM7, MET, MGARP, MGLL, MIS18A, MIS18BP1, MKX, MLPH, MOXD1, MSH6, MT1M, MT1X, MTFR2, MTM1, MTSS1, MUC1, MXRA7, NADSYN1, NAGA, NAGS, NAP1L2, NAV2, NCAM1, NCAPG, NCAPG2, NCAPH, NDP, NDUFB8, NEFH, NEFM, NEUROD2, NFIC, NFIX, NFKBIB, NFS1, NFYB, NGF, NGFR, NLGN4X, NOG, NOP16, NOP56, NOTCH2, NPAS1, NPR3, NPTX1, NPTX2, NR2F2, NR4A3, NRG1, NRK, NUSAP1, OAZ2, OBSL1, OGA, OGFRL1, OIP5, OLFM1, OLFML3, OSR1, OSR2, OTUB1, OTUD6B, PADI2, PAPPA, PARPBP, PAX2, PBX1, PCDH10, PCLAF, PCSK5, PDE4DIP, PDK1, PDK3, PFKFB4, PFN1, PHGDH, PIGL, PIK3R2, PIMREG, PIR, PITPNC1, PITX1, PKIB, PLA2G4A, PLPPR4, PLXNC1, PNN, PNO1, PODN, POLD4, POLR2I, PPP1R12A, PPP1R14C, PPP1R15A, PPP2R2B, PRIM1, PRKAG2, PRKAR1A, PRKD1, PRKDC, PRMT3, PRSS12, PRUNE2, PSIP1, PSMG1, PTGER2, PTGER3, PTGER4, PTHLH, PTN, PTP4A1, PTPRF, PTTG1, PYCARD, PYCR1, RAB38, RAB3B, RAD51AP1, RAI2, RAMP1, RAPGEF6, RARRES1, RARRES2, RASGRP1, RASSF5, RBL1, RDH10, RELN, RFC3, RGCC, RGS20, RHEB, RHOB, RNASET2, RNF128, RNF141, RNF7, ROR1, RPL13, RPL27A, RPP25, RPS24, RPS27L, RPS5, RPS6KA6, RRAS, RRAS2, RRM2, RRN3, RRP15, RSL1D1, RSPO3, RUNX1T1, SALL1, SART3, SCAND1, SCIN, SCN4B, SCUBE3, SDE2, SDF2L1, SEC62, SERPINE1, SFI1, SFPQ, SFRP1, SFRP4, SHISA2, SINHCAF, SLAIN2, SLC12A2, SLC18A3, SLC1A2, SLC1A4, SLC39A6, SLC39A7, SLC39A8, SLC3A2, SLC40A1, SLC44A1, SLC6A1, SLC7A11, SLCO4A1, SLIT3, SMDT1, SMIM7, SMOC2, SMS, SNAI2, SNRPA, SNRPN, SORCS2, SOX8, SPAG5, SPARC, SPC25, SPOCK2, SPON1, SPON2, SPRY4, SRSF7, SSBP4, SSTR1, ST3GAL2, ST3GAL6, ST8SIA4, STC1, STEAP4, STMN1, STMN2, STX1A, STXBP6, SULF1, SUSD4, SYNGR2, SYNGR3, TAC1, TACSTD2, TBL1X, TBL3, TBX3, TCF7L1, TCIRG1, TENT5B, TENT5C, TFAM, THBD, THBS2, THOP1, TIMM44, TIPIN, TLL2, TMEFF2, TMEM160, TMEM255A, TMPO, TNFAIP2, TNFRSF1B, TNFRSF21, TNNT1, TOP2A, TPX2, TRHDE, TRIB1, TRIM16, TRIP13, TRMT13, TSC22D1, TSLP, TTF1, TUBB2B, TXN, UBE2C, UBE2T, UBQLN1, UNC5B, VCAN, VGF, VIM, VLDLR, WDFY3, WDHD1, WDR20, WEE1, WLS, WNT11, WRAP73, YAP1, YIF1A, YRDC, YWHAH, ZFP36L2, ZIC2, ZNF267, ZNF286A, ZNF668, ZNF711, ZNF770

Column: pone.0007904.s009.xls-S6-Unnamed_1
Caption: whereas that of most of the others was batch-specific (table S4, table S5 and **table S6**)  Overlap of the lists of differentially expressed genes in the single-batch lists (MSCs b1–b4) and the lists derived from the rank-product analysis (MSCs rankproduct) with the databases of chromatin-related genes (ChromoDB)(0.05 MB XLS)  Click here for additional data file
Genes (44): ARID4B, ARID5B, ATAD2, ATAD2B, BRD7, CENPA, CHD1, ERCC6L, EZH2, H1-10, H2BC5, H2BC9, H3C10, H3C4, H3C6, H4C9, HDAC3, HDAC5, HELLS, HMGA1, HMGA2, HMGB2, HSPBAP1, JMJD6, KDM4B, LEF1, MBD1, NAP1L2, NCAPG, NCAPH, NSD2, PRMT3, PRMT7, SETDB2, SIRT4, SMARCA2, SMARCC1, SMARCD3, SMC4, SOX11, SOX8, STAU1, TCF7L1, TFAM

Column: pone.0007904.s007.xls-S4-Unnamed_1
Caption: was common to all populations whereas that of most of the others was batch-specific (**table S4**)  Overlap of the lists of differentially expressed genes in the single-batch lists (MSCs b1–b4) and the lists derived from the rank-product analysis (MSCs rankproduct) with the databases of imprinted genes (Geneimprint and Otago).(0.07 MB XLS)  Click here for additional data file
Genes (25): CDKN1C, COL9A3, DIRAS3, DLK1, E2F7, FOXF1, HES1, HOXA3, HOXB2, HOXB3, HSPA6, IFITM1, IGF2, ISM1, MEST, PEG3, PHPT1, PRDM16, SNRPN, SOX8, SPON2, TFPI2, WRAP73, ZFP36L2, ZNF738

Column: pone.0007904.s011.xls-Feuil1-Unnamed_3
Caption: derived from single batch analysis were used and the results are summarized in tables (**table S8**)  Overlap of the lists of differentially expressed genes in the single-batch lists (MSCs b1–b4) and the lists derived from the rank-product analysis (MSCs rankproduct) with the sarcoma signatures identified in Francis et al, 2007, BMC Genomics 8: 73.(0.88 MB XLS)  Click here for additional data file
Genes (714): A2M, ABCD3, ABHD2, ABHD6, ABI3BP, ACSF2, ACTA2, ACTG2, ACYP1, ADARB1, ADGRG1, ADGRL2, ADIRF, ADORA2B, AEBP1, AGBL5, AGPAT2, AGT, AK1, AKAP12, AKIRIN2, AKR1B10, AKR1C1, AKR7A2, ALDOA, ALDOC, ALPL, ANGEL2, ANKH, ANKRD37, ANLN, ANPEP, AP1S2, APOBEC3B, APOM, APRT, AQP1, ARHGAP24, ARID4B, ARID5B, ARSA, ASB6, ASL, ASPN, ASS1, ATAD2, ATF3, ATP5F1D, AURKA, AURKB, AXIN2, B3GALNT1, B3GNT5, BABAM2, BCAT2, BCL2, BCL2A1, BCL6, BDH2, BEX2, BIRC3, BIRC5, BLVRB, BMP1, BMP2, BMP4, BROX, BSG, BST1, BTN3A3, BUB1, BUB1B, C1R, C1S, C1orf198, C4orf46, C5orf22, C6orf62, CA12, CA2, CACHD1, CACNA2D2, CACYBP, CALD1, CAMK2N1, CAND2, CAPG, CARHSP1, CASP1, CAV2, CCDC80, CCL2, CCL26, CCN2, CCN4, CCN5, CCNA2, CCNB1, CCNB2, CCND1, CCND2, CD151, CD36, CD55, CDC25A, CDC25C, CDC45, CDC50B, CDC6, CDCA2, CDCA7, CDCA8, CDH15, CDK10, CELF2, CENPA, CENPE, CENPF, CENPN, CEP55, CFB, CHD1, CHORDC1, CHST2, CIT, CKAP2L, CKB, CLDN1, CLEC2B, CLU, CNST, COL12A1, COL15A1, COL1A1, COL1A2, COL21A1, COL3A1, COL4A2, COL5A1, COL5A2, COL5A3, COLEC12, COMP, COPE, COPZ2, CORO2B, CPLX1, CPT1A, CPZ, CREB3, CREB5, CRIM1, CRIP1, CRIP2, CRISPLD2, CRLF1, CRTAM, CRY1, CSNK1E, CST1, CTSF, CXADR, CXCL1, CXCL12, CXCL14, CXCL8, CXCR4, CYTL1, DAB2, DAP, DAPK1, DCBLD2, DCLK1, DDX10, DDX6, DEPDC1, DEPDC1B, DEPTOR, DIO2, DLGAP4, DLK1, DNAJC12, DNAJC3, DNAJC4, DNER, DOCK6, DRAXIN, DUSP4, DUSP6, DUT, DYNC2I2, ECM1, ECM2, EDNRA, EFEMP1, EFHD1, EFNA1, EIF3G, ELL2, EMP3, ENAH, ENDOG, ENG, ENO1, ENO2, ENPP1, ENPP2, EPHA4, ERGIC3, ESM1, ETV1, EVI2B, EVL, EZR, F2RL1, FAM217B, FANCI, FARP1, FBLN1, FBN1, FGF18, FGF2, FGF7, FGFR3, FHL1, FKBP5, FMC1, FNDC3B, FOSB, FOXF1, FOXF2, FOXM1, FXR1, FZD8, GALE, GALNT16, GAS1, GAS2L3, GASK1B, GATA6, GATM, GBP1, GDAP1, GEM, GEMIN8, GHR, GIMAP2, GKAP1, GLIS3, GLS, GPC1, GPC6, GPER1, GPM6B, GPR107, GPR161, GPX3, GSAP, GTSE1, GUK1, H2AC6, H2AJ, H2BC21, H2BC5, H3C10, H3C4, HDHD5, HEATR5A, HECA, HEG1, HEY2, HEYL, HILPDA, HJURP, HLA-DMA, HLA-DPA1, HLA-DQB1, HLA-DRA, HLA-DRB1, HMGA1, HMGA2, HMOX1, HSP90B1, HSPB8, ICAM1, ID2, ID4, IDH2, IDH3G, IFITM1, IFRD1, IGF2, IGFBP2, IGFBP3, IGFBP5, IGSF8, IL17RD, IL7R, IMPA2, INHBB, ISG20, ITGA4, ITGA6, ITGBL1, ITM2A, ITPRIP, IVNS1ABP, JAG1, JCHAIN, JMJD6, KBTBD7, KCNJ15, KCNMA1, KCNN4, KCNQ2, KDELR3, KDM6A, KDM7A, KIF11, KIF23, KIF2C, KIF4A, KIF5C, KITLG, KLHL13, KLK10, KPNA1, KRR1, KRT18, KYNU, L1CAM, LAMA4, LAPTM5, LBP, LEF1, LGALS1, LGALS8, LHX2, LIFR, LIMCH1, LMCD1, LMO2, LMO7, LNX1, LOX, LOXL2, LRP1, LRP10, LRP8, LZTS2, MAD2L1, MAD2L2, MAF, MAFB, MAGED2, MAN1C1, MAP3K6, MAP3K8, MAP4, MAP4K4, MAP7, MAPK12, MATN2, MAU2, MBNL2, MCAM, MCM4, MCM5, MCM7, ME3, MESD, MET, MFAP2, MGLL, MGP, MIB2, MIS18A, MKI67, MLPH, MMD, MME, MMP1, MMP10, MOXD1, MPI, MPST, MREG, MT1M, MT1X, MUC1, MX1, MYH10, MYL9, MYLK, MYO1C, N4BP2L1, NAGA, NAMPT, NANOS1, NARF, NAV1, NAV2, NAV3, NCAM1, NCAM2, NCAPG2, NCAPH, NDC80, NDUFB8, NECTIN2, NEDD9, NES, NETO2, NFATC4, NFIX, NFKBIB, NFYB, NGFR, NID1, NLRP1, NOL3, NOP16, NOTCH2, NPC1, NPDC1, NPR3, NPTX1, NQO1, NR1H2, NREP, NRXN2, NSD2, NT5DC2, NUP50, NUSAP1, OAZ2, OGA, OLFM1, OSGIN2, OTUB1, OXTR, P3H3, P4HB, PAFAH1B3, PALMD, PAMR1, PAPPA, PAWR, PBK, PBX1, PCDH7, PCDHB7, PCNX1, PCOLCE, PCSK5, PCSK6, PDCD5, PDE1A, PDE4B, PDE4D, PDGFRB, PDK1, PDK3, PDLIM3, PDLIM5, PECAM1, PEG3, PELO, PFKFB4, PFKL, PFKP, PGAP6, PGK1, PIEZO2, PIK3C2B, PIR, PLA2G4A, PLAU, PLEKHB2, PLEKHH2, PLK4, PLOD1, PLPP3, PLPPR4, PLSCR1, PM20D2, PNKD, PNN, POLD4, PORCN, PPAT, PPIG, PPL, PPM1D, PPP1R13L, PPP2R2C, PPP3R1, PPP4R3B, PRC1, PRDX2, PREX1, PRKAR1A, PRMT2, PRSS12, PRSS23, PSAT1, PSG4, PSIP1, PSPC1, PTGIS, PTGR1, PTGS2, PTP4A1, PTPRB, PTPRD, PTPRF, PTPRJ, PTTG1, PYCR1, PYROXD2, RAB27B, RABAC1, RACGAP1, RAD1, RAD18, RALA, RAMP1, RASGRP1, RBBP6, RBL1, RBM26, RBM33, RDH10, RDH13, RDH5, RFC3, RGPD5, RGS4, RHEB, RHOB, RHOC, RMND5A, RNASEH2A, RNASET2, RNF114, RNF128, RNPEP, RPL29, RPS5, RPS9, RRAGD, RRM2, RRN3, RSL1D1, S100A4, SACK1D, SAMD9L, SCARA3, SCG2, SCOC, SEH1L, SELENOI, SEMA3A, SERPINB8, SERPINF1, SERPING1, SERTAD4, SESN3, SFRP1, SFRP4, SGO2, SGSM3, SH2B3, SH3PXD2A, SH3RF1, SHANK2, SHMT2, SINHCAF, SKA3, SLAIN2, SLC12A2, SLC12A7, SLC16A3, SLC19A2, SLC1A2, SLC20A1, SLC22A5, SLC2A1, SLC39A8, SLC3A2, SLC40A1, SLC43A3, SLC44A1, SLC44A2, SLC75A1, SLC7A8, SLIT3, SLPI, SMARCC1, SMARCD3, SMC4, SMPD1, SMURF2, SNAI2, SNRPN, SNTA1, SOCS1, SOCS3, SPAG5, SPARC, SPAST, SPP1, SPRY2, SRGN, SSBP4, ST3GAL5, ST3GAL6, ST7, ST8SIA4, STAG1, STC1, STIP1, STK25, STMN3, STOX2, STX3, STXBP6, SULF1, SUSD4, SVIL, SYNGR2, SYNGR3, SYNPO2, SYTL2, TACC3, TBL1X, TBX3, TCEA2, TCF19, TENT5B, TENT5C, TEX264, TFAM, TFPI2, TGFBR1, TGFBR3, THAP5, THBS1, THBS2, THBS3, THSD4, TIMP3, TK1, TLL2, TMEM132B, TMEM158, TMEM38B, TMOD3, TMPO, TMTC4, TNFAIP2, TNFRSF11B, TNFRSF1B, TNFRSF21, TNFSF4, TNNT1, TOP2A, TPD52L1, TPM1, TPX2, TRIM37, TRIOBP, TRIP13, TRNAU1AP, TRO, TSC22D1, TSPAN18, TSPAN9, TTK, TTYH2, TYMS, UBE2C, UBQLN1, UCP2, UGCG, UQCRC1, USP34, USP53, VASN, VCAM1, VCAN, VGLL3, VPS28, WBP1, WDHD1, WDR19, WDR3, WDR45, WDR54, WEE1, WLS, WSB1, YIF1A, YTHDF3, ZC3H4, ZNF286A, ZNF354A, ZNF395, ZNF550, ZNF652, ZNF678, ZNF738, ZNF770, ZWINT

Column: pone.0007904.s005.xls-A-Unnamed_2
Caption: with a false discovery rate (FDR) of 1% and a mean fold change >2 (**table S2**)  List of probesets differentially expressed in human MSCs expressing SYT-SSX1 or an empty vector, 12 days after the infection and puromycin selection. A) Lists of the probesets that are differentially expressed with an FDR of 1% and a mean fold change >2. The four human MSCs batches were analyzed together with rank products (MSCs rankproduct). B) Lists of the probesets that are differentially expressed with a fold-change greater than 2 in each individual batch of human MSCs (MSCs b1–b4).(0.49 MB XLS)  Click here for additional data file
Genes (118): ABAT, ADGRG1, AKR1B10, AKR1C1, APCDD1, AQP1, AQP3, ASPM, BMP2, CABP7, CCND2, CDC20, CDKN1C, CDKN3, CLU, COL11A1, COL12A1, COL9A3, COLEC12, CPLX1, CRABP2, CRIP1, CRLF1, CRTAC1, CSF2RB, CXCR4, DIRAS3, DLK1, DLL1, ECM2, EPPK1, F2RL1, FBXL16, FGFR3, FLG, FOXM1, FRZB, GABBR2, GJB2, GPM6B, H4C9, HBA1, HES1, HEYL, HOPX, HOXD1, HSPA1A, HSPA6, HSPB7, IBSP, ICAM1, IGF2, IL11, IL24, INA, ITGA9, JAM2, KCNJ2, KCNQ2, KYNU, L1CAM, LAPTM5, LEF1, LHX2, LIFR, LIPG, LMOD1, LONRF3, LOXL4, MAMDC2, MFAP5, MGARP, MOXD1, MYOZ2, NES, NPTX2, NSG1, OXTR, PDK4, PGF, PID1, PRC1, PRKAR2B, RASD1, RHOU, S1PR3, SBSPON, SCN2A, SERTAD4, SFRP4, SHISA2, SIPA1L2, SLC16A6, SLC2A5, SOST, SOX8, SPON2, SULF2, SUSD2, SYNGR3, SYNPO2, TENT5C, TK1, TLL2, TM4SF20, TMEM255A, TNFRSF10D, TNFRSF11B, TNFSF4, TNNT1, TPPP, USP53, VAT1L, VEPH1, VGLL3, VSIR, ZNF395, ZNF711

Column: pone.0007904.s005.xls-B-Unnamed_2
Genes (1859): A2M, ABAT, ABCD3, ABHD2, ABHD6, ABI3BP, ABTB3, ACAN, ACAP3, ACKR3, ACSF2, ACTA2, ACTG2, ACVR1C, ACYP1, ADAM33, ADARB1, ADCK5, ADCY4, ADGRG1, ADGRG2, ADGRG6, ADGRL2, ADGRL4, ADIRF, ADORA2B, ADRA2A, ADRB2, ADSS1, ADTRP, AEBP1, AFG2A, AFG2B, AFG3L2, AGBL5, AGPAT2, AGPS, AGT, AGTRAP, AK1, AKAP12, AKAP13, AKAP17A, AKAP8L, AKIP1, AKIRIN2, AKR1B10, AKR1C1, AKR7A2, AKT3, ALDH1A3, ALDOA, ALDOC, ALG10B, ALKBH7, ALKBH8, ALPK2, ALPL, AMDHD1, ANG, ANGEL2, ANGPT1, ANK3, ANKH, ANKRD10, ANKRD12, ANKRD13C, ANKRD37, ANKRD39, ANKRD6, ANLN, ANOS1, ANPEP, ANTKMT, ANTXR1, ANXA10, AP1AR, AP1S2, AP4M1, APCDD1, APOBEC3B, APOE, APOM, APPBP2, APRT, AQP1, AQP3, ARC, AREG, ARG2, ARHGAP11A, ARHGAP18, ARHGAP24, ARHGAP28, ARHGAP5, ARHGAP6, ARHGEF28, ARHGEF4, ARID4B, ARID5B, ARIH1, ARMC9, ARNT2, ARSA, ASB6, ASL, ASNS, ASPH, ASPM, ASPN, ASS1, ATAD2, ATAD2B, ATF3, ATP11A, ATP5F1D, ATP6V1C1, ATP6V1G3, AURKA, AURKB, AXIN2, B3GALNT1, B3GALT2, B3GNT5, B4GALT7, B9D1, BAALC, BABAM2, BARX1, BBS10, BCAT2, BCKDK, BCL2, BCL2A1, BCL2L11, BCL6, BCLAF1, BDH2, BDKRB1, BEX1, BEX2, BEX5, BGN, BHMT2, BICRAL, BIN3, BIRC3, BIRC5, BLOC1S3, BLVRB, BMAL1, BMAL2, BMP1, BMP2, BMP4, BMPR1B, BMPR2, BNC1, BNIP3, BNIP3L, BOK, BRD7, BROX, BSG, BST1, BTN3A3, BUB1, BUB1B, C10orf90, C16orf46, C1QTNF2, C1R, C1S, C1orf198, C3, C4orf46, C5orf22, C6orf136, C6orf62, C9orf72, C9orf78, CA12, CA2, CA4, CA9, CAB39L, CABP7, CACHD1, CACNA1G, CACNA2D2, CACNA2D3, CACYBP, CADM4, CADPS2, CALD1, CALY, CAMK2N1, CAND2, CAPG, CAPRIN1, CARD16, CARHSP1, CASD1, CASP1, CAV2, CAVIN3, CBFA2T2, CBS, CCBE1, CCDC126, CCDC15, CCDC190, CCDC3, CCDC59, CCDC74A, CCDC80, CCDC81, CCDC82, CCDC88A, CCL2, CCL26, CCN2, CCN4, CCN5, CCNA2, CCNB1, CCNB2, CCND1, CCND2, CCNE2, CCNJ, CD151, CD200, CD248, CD36, CD55, CD74, CDC20, CDC25A, CDC25C, CDC42EP5, CDC45, CDC50B, CDC6, CDCA2, CDCA3, CDCA5, CDCA7, CDCA8, CDCP1, CDH10, CDH15, CDK10, CDK15, CDKN1C, CDKN3, CDO1, CEBPD, CELF2, CEMIP, CENPA, CENPE, CENPF, CENPH, CENPI, CENPM, CENPN, CENPT, CENPU, CEP128, CEP43, CEP55, CEP97, CERCAM, CFAP410, CFB, CFLAR, CGA, CGNL1, CH25H, CHAC1, CHD1, CHI3L1, CHM, CHMP1B, CHORDC1, CHRDL1, CHRNA1, CHST1, CHST11, CHST12, CHST2, CHSY3, CIP2A, CISD3, CIT, CKAP2L, CKB, CLCA2, CLDN1, CLDN23, CLEC2B, CLEC3B, CLGN, CLIC3, CLPP, CLTA, CLTCL1, CLU, CNIH3, CNST, COL10A1, COL11A1, COL12A1, COL13A1, COL15A1, COL16A1, COL1A1, COL1A2, COL21A1, COL3A1, COL4A1, COL4A2, COL5A1, COL5A2, COL5A3, COL6A2, COL9A3, COLEC12, COMP, COPA, COPE, COPZ2, CORO1B, CORO2B, COXFA4L2, COXFA4L3, CPAMD8, CPLX1, CPNE8, CPT1A, CPTP, CPXM2, CPZ, CRABP2, CREB3, CREB3L2, CREB5, CREBRF, CREBZF, CREM, CRIM1, CRIP1, CRIP2, CRISPLD1, CRISPLD2, CRLF1, CRMP1, CRTAC1, CRTAM, CRY1, CRYGS, CSF2RB, CSGALNACT1, CSGALNACT2, CSNK1E, CSPG4, CSPP1, CST1, CSTA, CTSF, CXADR, CXCL1, CXCL12, CXCL14, CXCL2, CXCL3, CXCL5, CXCL6, CXCL8, CXCR4, CYBA, CYGB, CYLD, CYP1A1, CYP3A5, CYS1, CYTIP, CYTL1, DAB2, DAP, DAPK1, DCAF16, DCBLD2, DCLK1, DCN, DDIAS, DDIT3, DDIT4, DDX10, DDX39A, DDX3X, DDX41, DDX52, DDX6, DEDD2, DEPDC1, DEPDC1B, DEPP1, DEPTOR, DESI1, DFFB, DHFR, DHFR2, DHRS13, DHRS2, DIAPH3, DIO2, DIP2A, DIRAS3, DIS3, DIXDC1, DLG1, DLGAP4, DLGAP5, DLK1, DLL1, DLX2, DMD, DNAH14, DNAI3, DNAI4, DNAJA1, DNAJB1, DNAJB9, DNAJC12, DNAJC3, DNAJC4, DNAJC6, DNER, DOCK6, DOHH, DOK7, DPM3, DPP4, DPYSL4, DRAXIN, DRC8, DTL, DTX4, DTYMK, DUSP10, DUSP4, DUSP6, DUT, DYNC2I2, E2F7, E2F8, ECEL1, ECI1, ECM1, ECM2, EDN1, EDNRA, EEF1A2, EFCAB7, EFEMP1, EFEMP2, EFHD1, EFNA1, EFNB2, EFNB3, EGR3, EHD1, EIF1AD, EIF2B5, EIF3G, EIF4EBP1, EIF4EBP3, ELFN2, ELL2, ELOVL7, EMP3, ENAH, ENDOG, ENG, ENO1, ENO2, ENPEP, ENPP1, ENPP2, EPB41L3, EPHA3, EPHA4, EPHB1, EPPK1, EPSTI1, ERCC1, ERCC6L, EREG, ERGIC1, ERGIC3, ERO1B, ESF1, ESM1, ETHE1, ETNK1, ETV1, EVA1B, EVI2A, EVI2B, EVL, EXO1, EXOC7, EXT1, EXT2, EYA1, EZH2, EZR, F2RL1, FABP4, FADS3, FAH, FAM110B, FAM133A, FAM149A, FAM162A, FAM217B, FAM221A, FAM89A, FANCD2, FANCI, FAR1, FARP1, FASTKD5, FBF1, FBLN1, FBLN5, FBLN7, FBN1, FBN2, FBXL16, FBXL20, FBXO2, FBXO3, FBXO30, FBXO33, FBXO5, FCF1, FEM1B, FGD4, FGF18, FGF2, FGF5, FGF7, FGFR2, FGFR3, FGG, FGL2, FHL1, FIGNL1, FIP1L1, FKBP14, FKBP4, FKBP5, FLCN, FLG, FLNA, FLRT3, FMC1, FMO2, FMO3, FMOD, FNDC1, FNDC3B, FNIP1, FOS, FOSB, FOXE1, FOXF1, FOXF2, FOXM1, FOXP2, FOXQ1, FPR1, FRAS1, FRY, FRZB, FST, FXR1, FZD10, FZD2, FZD5, FZD8, GABBR2, GADD45G, GAL, GALE, GALNT15, GALNT16, GALNT6, GAP43, GAPDH, GAS1, GAS2L3, GAS6, GASK1B, GATA6, GATM, GBF1, GBP1, GCH1, GCNT3, GDAP1, GDPD1, GEM, GEMIN8, GFM2, GGACT, GGT5, GHR, GIMAP2, GINS2, GJB2, GKAP1, GLA, GLDC, GLIS3, GLS, GLT8D2, GMPPA, GNB2, GORAB, GPATCH2, GPC1, GPC4, GPC6, GPER1, GPI, GPM6B, GPR107, GPR161, GPR68, GPRC5A, GPRC5C, GPX3, GRAMD1A, GRAMD2B, GRB14, GRK3, GSAP, GSDMB, GSTM3, GTPBP10, GTSE1, GUK1, GULP1, GYS1, H1-10, H2AC25, H2AC6, H2AC8, H2AJ, H2BC12L, H2BC21, H2BC5, H2BC9, H3C10, H3C4, H3C6, H4C9, HAPLN1, HAPSTR1, HAS1, HAS3, HAUS6, HBA1, HBEGF, HDAC3, HDAC5, HDHD5, HEATR5A, HECA, HEG1, HELLS, HERC5, HES1, HES4, HEY1, HEY2, HEYL, HHIP, HILPDA, HINT3, HJURP, HLA-B, HLA-DMA, HLA-DPA1, HLA-DQB1, HLA-DRA, HLA-DRB1, HLA-DRB4, HMCN1, HMGA1, HMGA2, HMGB2, HMMR, HMOX1, HOPX, HOXA3, HOXB2, HOXB3, HOXB6, HOXD1, HPS1, HRCT1, HS3ST1, HS6ST2, HSD17B14, HSD17B6, HSP90AA1, HSP90B1, HSPA1A, HSPA4L, HSPA5, HSPA6, HSPB1, HSPB7, HSPB8, HSPBAP1, HSPG2, HSPH1, HTR7, IBSP, ICAM1, ICAM5, ID1, ID2, ID4, IDH2, IDH3G, IDUA, IFI6, IFIH1, IFIT1, IFITM1, IFNAR1, IFRD1, IFT122, IGF1, IGF2, IGF2BP3, IGFBP1, IGFBP2, IGFBP3, IGFBP5, IGSF21, IGSF3, IGSF8, IL11, IL13RA2, IL17RD, IL1B, IL24, IL26, IL31RA, IL7R, IMPA2, INA, INHBB, INO80D, INTS1, INTS11, INTS2, INTS6, IQGAP3, IRAG1, IRAK2, IRS1, ISG20, ISLR, ISM1, ISOC1, ISYNA1, ITGA10, ITGA11, ITGA2, ITGA3, ITGA4, ITGA5, ITGA6, ITGA7, ITGA9, ITGB2, ITGB8, ITGBL1, ITM2A, ITPRIP, IVNS1ABP, JADE3, JAG1, JAG2, JAM2, JCHAIN, JMJD6, JMY, JOSD2, JPH3, JUP, KANK4, KANSL1, KBTBD7, KCNAB1, KCND3, KCNE4, KCNJ15, KCNJ2, KCNMA1, KCNN4, KCNQ2, KCNT2, KCTD20, KDELR3, KDM4B, KDM6A, KDM7A, KIAA1217, KICS2, KIF11, KIF14, KIF15, KIF18A, KIF18B, KIF20A, KIF20B, KIF21A, KIF23, KIF2C, KIF4A, KIF5C, KIRREL3, KISS1R, KITLG, KLF13, KLF2, KLHL13, KLHL21, KLHL24, KLHL7, KLK10, KNL1, KNTC1, KPNA1, KRR1, KRT14, KRT17, KRT18, KRT33A, KRT33B, KRT34, KRT7, KRT86, KRTAP4-9, KY, KYNU, L1CAM, L3MBTL3, LACC1, LAMA2, LAMA3, LAMA4, LAMA5, LAMC2, LAMP3, LAPTM5, LARP4, LAYN, LBP, LCORL, LEF1, LEPR, LFNG, LGALS1, LGALS8, LGR4, LGR5, LGR6, LHX2, LHX9, LIF, LIFR, LIG4, LIMCH1, LIPG, LMCD1, LMF1, LMNA, LMNB1, LMO2, LMO7, LMOD1, LNX1, LONP1, LONRF3, LOX, LOXL1, LOXL2, LOXL4, LRFN5, LRIG3, LRP1, LRP10, LRP8, LRRC2, LRRN4CL, LRWD1, LSM7, LTAP1, LTBP3, LTF, LY6G5C, LY6K, LYPD1, LYPD6, LYPD6B, LYRM7, LYSET, LYVE1, LZTS2, MAD2L1, MAD2L2, MAF, MAFB, MAGED2, MAGED4B, MAMDC2, MAN1C1, MAP1LC3A, MAP1LC3B, MAP2K2, MAP3K6, MAP3K8, MAP4, MAP4K4, MAP7, MAP9, MAPK12, MAPKAP1, MARCHF2, MARCKS, MARCKSL1, MASP1, MATN2, MAU2, MBD1, MBNL2, MBP, MCAM, MCM10, MCM2, MCM4, MCM5, MCM7, MCM9, MCRIP2, ME3, MED16, MED18, MED8, MEF2B, MEGF10, MEGF6, MELK, MESD, MEST, MET, METTL26, METTL6, MFAP2, MFAP5, MGARP, MGLL, MGP, MIB2, MIF, MIGA1, MINAR1, MIS18A, MIS18BP1, MKI67, MKX, MLPH, MMD, MME, MMP1, MMP10, MMP3, MND1, MOXD1, MPG, MPI, MPST, MREG, MRGPRF, MRPL23, MRPL4, MRPL41, MRPL50, MSH6, MSL2, MSRB1, MT1M, MT1X, MTARC2, MTFR2, MTHFD2L, MTM1, MTPAP, MTSS1, MUC1, MVB12A, MX1, MXD1, MXD4, MXRA5, MXRA8, MYDGF, MYH10, MYL9, MYLIP, MYLK, MYO1C, MYO5A, MYOC, MYOZ2, MYSM1, MZT2B, N4BP2L1, N4BP2L2, NAA25, NADSYN1, NAF1, NAGA, NAGS, NALCN, NAMPT, NANOS1, NAP1L2, NARF, NAV1, NAV2, NAV3, NBEAL2, NCAM1, NCAM2, NCAPG, NCAPG2, NCAPH, NDC80, NDFIP2, NDP, NDUFAF3, NDUFB7, NDUFB8, NDUFS7, NECAP2, NECTIN2, NEDD9, NEFH, NEFM, NEIL3, NEK2, NEK7, NES, NETO2, NEUROD2, NFASC, NFATC4, NFIX, NFKBIB, NFYB, NGF, NGFR, NHERF1, NIBAN2, NID1, NLGN4X, NLRP1, NMRAL1, NMT2, NOG, NOL3, NOP16, NOP56, NOTCH2, NPAS1, NPC1, NPDC1, NPEPL1, NPPB, NPR3, NPTX1, NPTX2, NQO1, NR1H2, NR4A2, NR4A3, NREP, NRG1, NRK, NRXN2, NRXN3, NSD2, NSG1, NT5DC2, NTNG1, NUDT18, NUDT22, NUDT9, NUF2, NUP50, NUP58, NUSAP1, OAZ2, OBSL1, OGA, OGFRL1, OIP5, OLFM1, OLFML3, OSGIN2, OSR1, OTUB1, OTUD6B, OTULINL, OXTR, P2RX4, P3H2, P3H3, P4HB, PACRGL, PADI2, PAFAH1B3, PAK2, PALMD, PAMR1, PAPLN, PAPPA, PAQR3, PARPBP, PARVA, PAWR, PAX2, PBK, PBLD, PBX1, PCDH10, PCDH7, PCDH9, PCDHA9, PCDHB10, PCDHB14, PCDHB6, PCDHB7, PCGF3, PCK2, PCLAF, PCNX1, PCOLCE, PCOLCE2, PCSK1, PCSK5, PCSK6, PCYT2, PDCD5, PDCL3, PDE12, PDE1A, PDE1C, PDE4B, PDE4D, PDE4DIP, PDE5A, PDE9A, PDGFD, PDGFRB, PDGFRL, PDK1, PDK3, PDK4, PDLIM1, PDLIM2, PDLIM3, PDLIM5, PDSS2, PDXK, PDZD8, PECAM1, PEG3, PELI2, PELO, PF4V1, PFKFB4, PFKL, PFKP, PGAP1, PGAP6, PGF, PGK1, PGLS, PHACTR2, PHGDH, PHLDA1, PHLDB2, PHLDB3, PHPT1, PID1, PIEZO1, PIEZO2, PIGL, PIK3C2A, PIK3C2B, PIK3R2, PIMREG, PIR, PITPNC1, PITX1, PKIB, PLA2G4A, PLA2G4C, PLAC9, PLAU, PLCE1, PLEKHB2, PLEKHH2, PLK2, PLK3, PLK4, PLOD1, PLPP3, PLPPR4, PLS1, PLSCR1, PLSCR4, PLXNC1, PM20D2, PMEPA1, PMM1, PNKD, PNKP, PNMA2, PNN, PNO1, PODN, POLA2, POLD3, POLD4, POLQ, POLR2I, POP4, PORCN, PPAT, PPFIA3, PPIG, PPL, PPM1D, PPP1R13L, PPP1R14C, PPP1R15A, PPP1R16A, PPP1R35, PPP2R2B, PPP2R2C, PPP3R1, PPP4C, PPP4R3B, PRADC1, PRC1, PRDM1, PRDM16, PRDX2, PRELP, PREX1, PRIM1, PRKAG2, PRKAR1A, PRKAR2B, PRKD1, PRKDC, PRL, PRMT2, PRMT3, PRMT7, PRND, PRR14L, PRR16, PRSS12, PRSS23, PRUNE2, PSAT1, PSG4, PSG5, PSG6, PSG7, PSG9, PSIP1, PSMG1, PSPC1, PSPH, PSTK, PTGDS, PTGER2, PTGER3, PTGER4, PTGIS, PTGR1, PTGS1, PTGS2, PTHLH, PTN, PTP4A1, PTPN20, PTPN22, PTPRB, PTPRD, PTPRF, PTPRJ, PTTG1, PTX3, PYCARD, PYCR1, PYCR3, PYROXD2, QNG1, QRSL1, QTRT2, R3HCC1L, RAB22A, RAB27B, RAB34, RAB38, RAB3B, RABAC1, RACGAP1, RAD1, RAD18, RAD51AP1, RAI2, RALA, RAMP1, RAP2C, RAPGEF6, RARRES1, RARRES2, RASD1, RASGRP1, RASSF5, RASSF7, RBBP6, RBL1, RBM12B, RBM26, RBM33, RBMS1, RC3H1, RCN3, RDH10, RDH13, RDH5, RECK, RELN, RET, REV3L, RFC3, RFC5, RFLNA, RFXANK, RGCC, RGMB, RGPD5, RGS17, RGS20, RGS4, RGS5, RGS7, RHEB, RHOB, RHOBTB1, RHOC, RHOU, RICTOR, RIMBP2, RIMS1, RIMS3, RMC1, RMI2, RMND5A, RNASE4, RNASEH2A, RNASEH2C, RNASEL, RNASET2, RNF114, RNF128, RNF141, RNF144B, RNF145, RNF150, RNF180, RNF41, RNF7, RNFT2, RNH1, RNPEP, ROGDI, ROR1, RORA, RPL13, RPL29, RPL3, RPP25, RPP40, RPS5, RPS6KA6, RPS9, RPUSD3, RRAD, RRAGD, RRAS, RRM1, RRM2, RRN3, RRP15, RSBN1L, RSL1D1, RSPO3, RTTN, RUBCNL, RUFY2, RUMY4, RUNX1T1, S100A10, S100A16, S100A4, S1PR3, SACK1D, SAMD9L, SBSPON, SCAND1, SCARA3, SCG2, SCIN, SCN2A, SCN3A, SCN4B, SCOC, SCRG1, SCUBE3, SDE2, SDF2L1, SDF4, SDK2, SEC11C, SEC23B, SEH1L, SELENOI, SEMA3A, SERF1A, SERPINA3, SERPINB3, SERPINB4, SERPINB7, SERPINB8, SERPINB9, SERPINE1, SERPINF1, SERPING1, SERTAD4, SESN3, SETDB2, SFI1, SFPQ, SFRP1, SFRP4, SGCD, SGIP1, SGMS2, SGO2, SGSM3, SH2B3, SH3PXD2A, SH3RF1, SHANK2, SHARPIN, SHCBP1, SHISA2, SHMT2, SINHCAF, SIPA1L2, SIRT4, SKA1, SKA3, SKP2, SLAIN2, SLC12A2, SLC12A7, SLC12A8, SLC14A1, SLC16A3, SLC16A6, SLC16A7, SLC16A9, SLC18A3, SLC19A2, SLC1A2, SLC1A4, SLC20A1, SLC22A5, SLC2A1, SLC2A12, SLC2A4RG, SLC2A5, SLC2A6, SLC33A1, SLC35E4, SLC35F2, SLC39A8, SLC3A2, SLC40A1, SLC43A3, SLC44A1, SLC44A2, SLC4A3, SLC4A7, SLC52A2, SLC5A3, SLC6A1, SLC6A13, SLC6A15, SLC6A6, SLC75A1, SLC7A11, SLC7A6OS, SLC7A8, SLC8A1, SLC9A7, SLC9B2, SLCO4A1, SLIT3, SLPI, SLU7, SMARCA2, SMARCC1, SMARCD3, SMC4, SMDT1, SMG1, SMIM7, SMN1, SMOC1, SMOC2, SMOX, SMPD1, SMURF2, SNAI2, SNAP25, SNRNP48, SNRPA, SNRPB, SNRPN, SNTA1, SNX21, SOCS1, SOCS3, SOD2, SORCS2, SOST, SOX11, SOX8, SPAG4, SPAG5, SPARC, SPAST, SPATA17, SPC25, SPHK1, SPIDR, SPIN3, SPOCK2, SPON1, SPON2, SPP1, SPRTN, SPRY2, SPRY4, SPTLC3, SRFBP1, SRGN, SRXN1, SS18, SSBP4, SSTR1, ST3GAL2, ST3GAL5, ST3GAL6, ST7, ST7L, ST8SIA4, STAG1, STAU1, STC1, STEAP3, STEAP4, STIP1, STK25, STMN1, STMN3, STOX2, STX1A, STX3, STXBP5, STXBP6, STYK1, SULF1, SULF2, SUN1, SUSD2, SUSD4, SVEP1, SVIL, SVIP, SYNC, SYNGR2, SYNGR3, SYNPO2, SYTL2, TAC1, TACC3, TACSTD2, TAF1A, TAF1B, TAFA5, TAGLN, TBC1D10A, TBL1X, TBL3, TBX18, TBX3, TCEA2, TCF19, TCF7L1, TCIRG1, TECR, TENM2, TENT5B, TENT5C, TERF2, TEX264, TFAM, TFPI2, TGFBR1, TGFBR3, THAP2, THAP5, THBD, THBS1, THBS2, THBS3, THOP1, THSD4, THY1, TIAM2, TIMELESS, TIMM44, TIMP3, TIPIN, TK1, TLK1, TLL2, TLR3, TM4SF20, TM4SF4, TMC6, TMEFF2, TMEM100, TMEM130, TMEM132B, TMEM144, TMEM158, TMEM160, TMEM182, TMEM209, TMEM217, TMEM255A, TMEM33, TMEM38B, TMOD3, TMPO, TMTC4, TNFAIP2, TNFRSF10A, TNFRSF10D, TNFRSF11B, TNFRSF1B, TNFRSF21, TNFSF4, TNKS2, TNNT1, TNRC6B, TOP2A, TOP6BL, TP53I3, TPD52L1, TPGS1, TPI1, TPK1, TPM1, TPPP, TPX2, TRAPPC10, TRAPPC13, TRHDE, TRIB1, TRIB3, TRIM14, TRIM16, TRIM37, TRIM5, TRIM52, TRIOBP, TRIP13, TRMT10A, TRMT13, TRMT1L, TRMU, TRNAU1AP, TRO, TRPC4, TRPM4, TRPM8, TRPT1, TSC22D1, TSLIG3C, TSLP, TSPAN18, TSPAN2, TSPAN4, TSPAN8, TSPAN9, TSPO, TST, TTC14, TTC17, TTF1, TTK, TTYH2, TUBB2B, TWF2, TXNL4B, TYMS, TYW5, UBA7, UBE2C, UBE2D1, UBE2T, UBQLN1, UCP2, UGCG, UHRF1, UNC5A, UPF3B, UQCRC1, UROS, USP34, USP53, UTP15, UTP25, VASN, VAT1L, VCAM1, VCAN, VEGFB, VEPH1, VEZF1, VGF, VGLL3, VIPR1, VKORC1, VLDLR, VPS28, VPS9D1, VSIR, VWA1, WBP1, WDFY3, WDHD1, WDR19, WDR20, WDR24, WDR3, WDR45, WDR54, WEE1, WFDC1, WIF1, WLS, WNT11, WRAP73, WSB1, WWTR1, YIF1A, YIF1B, YOD1, YRDC, YTHDF3, ZBED8L, ZBTB21, ZBTB40, ZC3H4, ZDHHC23, ZFAND2A, ZFP36, ZFP36L2, ZFPM2, ZFX, ZFY, ZIC2, ZKSCAN7, ZNF148, ZNF224, ZNF227, ZNF267, ZNF286A, ZNF317, ZNF354A, ZNF367, ZNF395, ZNF467, ZNF468, ZNF518A, ZNF543, ZNF550, ZNF576, ZNF578, ZNF585A, ZNF618, ZNF626, ZNF644, ZNF652, ZNF668, ZNF670, ZNF678, ZNF711, ZNF721, ZNF738, ZNF770, ZSCAN31, ZSWIM6, ZWINT
